Paper: PMC7968266
Gene lists read by software from the paper's tables and supplementary files (Rummagene). Names were converted to human gene symbols, whatever the organism studied; row order is not kept.

Column: 13048_2021_794_MOESM1_ESM.xlsx-Sheet1-Name
Caption: selected the top 20 genes for further analysis, which were also included in cluster **1**  Additional file 1: Table S1. Top 20 hub genes screened by cytoHubba according to MCC
Genes (20): KIF11 NUSAP1 NCAPG CDCA8 CCNB2 KIF23 TTK AURKA CCNB1 TOP2A CCNA2 CDK1 KIF2C MELK DLGAP5 BUB1 ASPM PBK KIF20A CENPF
